Gene lists read by software from the paper's tables and supplementary files (Rummagene). Names were converted to human gene symbols, whatever the organism studied; row order is not kept.

Genes (10): CD4, BTK, LCP2, SASH3, CD53, PTPRC, PLEK, IL10RA, ARHGAP25, NCKAP1L
Column: 13040_2024_Article_386.nxml-Table_3-T-deg

Genes (10): SELPLG, CD4, PLEK, ARHGEF6, MS4A4A, ACAP1, IKZF1, FGD2, MPEG1, SCIMP
Column: 13040_2024_Article_386.nxml-Table_3-T-clo

Genes (10): GIMAP8, OLFML1, TCF4, CD53, STARD8, ZEB2, PLXDC2, FLI1, IL16, WAS
Column: 13040_2024_Article_386.nxml-Table_3-T-bet

Genes (10): NCAPG, NCAPH, TPX2, KIF23, BUB1B, BUB1, HJURP, KIF2C, KIF4A, CDCA5
Column: 13040_2024_Article_386.nxml-Table_3-QIGTD

Genes (25): CDCA5, CCNB2, CDC20, EXO1, KIF2C, KIF11, TPX2, SGO1, BUB1, HJURP, MCM10, PRC1, BUB1B, CENPA, TTK, DEPDC1, CDCA8, CCNA2, NCAPG, NCAPH, CEP55, KIF23, KIF4A, DLGAP5, NUSAP1
Column: 13040_2024_Article_386.nxml-Table_4-Gene

Genes (25): RRM2, KIF18B, SPC25, PLK4, CDC6, FOXM1, TOP2A, NDC80, ASPM, NUF2, SPAG5, KIFC1, PLK1, RUMY2, KIF14, SKA3, CDK1, CKAP2L, SKA1, RAD54L, NEK2, ZWINT, GTSE1, ESPL1, KIF15
Column: 13040_2024_Article_386.nxml-Table_4-Gene_1

Paper: PMC11376055
